Paper: PMC8827184
Gene lists read by software from the paper's tables and supplementary files (Rummagene). Names were converted to human gene symbols, whatever the organism studied; row order is not kept.

Column: 13287_2022_2740_MOESM2_ESM.docx-4-Upregulated_1
Caption: KOLF**2**  Additional file 2: Table S1. EHMT1 off target. Table S2. HPO Terms for patient. Table S3. Enrichr Diff in Diffn EHMT1_SNV v EHMT1_WT. Table S4. GSEA Diff in Diffn Suppl Tables_EHMT1_SNV v EHMT1_WT. Table S5. Transcription factor tables Diff in Diffn_AME DREME MEME. Table S6. DTE Diff in Diffn
Genes (6): EGR1, HSD11B2, REST, SP1, SP2, ZNF263

Column: 13287_2022_2740_MOESM2_ESM.docx-4-Upregulated_2
Genes (11): EGR1, EGR2, ESR1, HSD11B2, MZF1, REST, RREB1, SP2, ZNF263, ZNF384, ZNF740
